Paper: PMC12239265
Gene lists read by software from the paper's tables and supplementary files (Rummagene). Names were converted to human gene symbols, whatever the organism studied; row order is not kept.

Column: 12929_2025_1159_MOESM4_ESM.docx-0-ID
Genes (10): CASP10, CXCL8, IRAK2, MAP3K1, NFKBIA, PIK3R1, PIK3R2, RHOB, SOCS3, SWAP70

Column: 12929_2025_1159_MOESM4_ESM.docx-0-SYMBOL
Genes (9): CASP10, CXCL8, IRAK2, MAP3K1, NFKBIA, PIK3R1, PIK3R2, RHOB, SWAP70

Column: 12929_2025_1159_MOESM5_ESM.xlsx-DEGs-Unnamed_1
Genes (930): A4GALT, ABCA6, ABCD4, ABCF1, ACACB, ACKR4, ADAM8, ADAMTSL3, ADH6, ADHFE1, ADM, ADRB2, AEN, AGAP4, AGGF1, AHDC1, AHR, AK6, AKIP1, AKNA, AKR1C1, ALDH1A3, ALDOC, ALG10B, AMOTL2, AMY2B, ANGPTL4, ANKAR, ANKRD35, ANKRD36C, ANKRD50, AP1S2, AP4M1, APIP, APOBEC3A, APOL2, AREG, ARG2, ARHGAP23, ARHGAP24, ARHGAP30, ARHGEF19, ARHGEF6, ARL2, ARL6IP6, ARRDC3, ARRDC4, ARX, ASPM, ASRGL1, ATF3, ATF4, ATF5, ATL1, ATM, ATOH8, ATOSA, ATP10B, ATP1B1, ATP7B, ATPAF1, ATXN3, AURKA, AVPI1, AXIN2, BACH2, BAZ1A, BBC3, BCAR1, BCL10, BCL11B, BCL2, BCL2A1, BCL3, BCL9L, BHLHE40, BID, BIK, BIRC3, BMP2, BMP7, BNIP3, BNIP3L, BPIFA1, BPIFB1, BRIX1, BTBD2, BTG3, BTN3A3, C14orf132, C18orf32, C22orf23, C2CD4A, C2orf15, C8orf34, CA9, CAB39L, CACNB3, CALD1, CAMK1D, CAMSAP2, CARF, CASP10, CBFA2T2, CCDC134, CCDC180, CCDC30, CCDC68, CCDC86, CCL20, CCN1, CCNF, CD40, CD47, CD55, CD82, CD83, CDC25B, CDC42EP1, CDC42EP2, CDIN1, CDK19, CDKN1C, CDKN2C, CEBPB, CEBPD, CEMIP, CEMIP2, CEP57L1, CEP68, CFAP298-TCP10L, CFAP92, CFB, CFL2, CH25H, CHAC1, CHCHD4, CHD2, CHI3L1, CHL1, CHST11, CHST15, CHST4, CITED2, CKAP2, CLCC1, CLDN1, CLIC4, CMTR2, CNTNAP3, COQ8B, CORO1C, COX6B2, COXFA4L2, COXFA4L3, CPAMD8, CPEB3, CREB3L1, CREB3L2, CREB3L4, CSF3, CSGALNACT2, CSNK1E, CSRNP1, CSRNP3, CTPS1, CX3CL1, CXCL1, CXCL14, CXCL16, CXCL2, CXCL3, CXCL5, CXCL6, CXCL8, CXXC4, CYB561D1, CYFIP2, CYLD, CYP1B1, CYP24A1, CYP26A1, CYP3A5, CYRIB, D2HGDH, DAPK2, DAPK3, DAPP1, DDB2, DDIT3, DDX21, DEFB1, DEFB4A, DEGS1, DENND3, DEPP1, DET1, DGCR8, DHX57, DIPK2A, DKC1, DLC1, DMTN, DNAH12, DNAJB11, DNAJB9, DNAJC4, DNHD1, DOC2B, DOCK4, DPYSL3, DRAM1, DSTYK, DTWD1, DTX2, DUOX2, DUOXA2, DUSP1, DUSP10, DUSP16, DUSP2, DUSP23, DUSP3, DUSP4, DUSP5, DUSP6, DUSP8, E2F4, EBLN2, ECE1, EDN1, EDN2, EFCAB6, EFCAB7, EFNA1, EFNA5, EFNB3, EGFL8, EHD1, EHD4, ELF3, EMC8, ENC1, ENO2, EPC2, EPHA2, EPHB3, EPN3, EREG, ERN1, ERO1A, ERRFI1, ERV3-1, ETS1, ETS2, ETV3, EVA1C, EXD2, EXTL2, EYA1, EYA4, F3, FADS2, FAM110C, FAM117A, FAM217B, FAM227A, FAM43A, FAM76B, FAM81A, FBXO32, FBXO46, FBXW10B, FERMT2, FGD6, FGFBP1, FGFR2, FIGN, FNDC3B, FNIP2, FOS, FOSL1, FOSL2, FOXA2, FOXE1, FPGT, FRMD6, FST, FXR2, FZD8, G0S2, GABARAPL1, GADD45A, GADD45B, GALE, GBP1, GBP2, GBP4, GBP5, GBP6, GCH1, GCNT3, GCNT4, GDA, GDF15, GJB2, GLCCI1, GLIPR1, GLRX, GMNN, GNA15, GNL2, GPAM, GPATCH1, GPD1L, GPR157, GPR180, GPRC5A, GRAMD2B, GSTA1, GSTA2, GTF2H2C, GTPBP4, H2BC21, H4C3, HAS3, HBEGF, HCAR2, HCAR3, HCK, HDAC7, HEY1, HIF1A, HILPDA, HIVEP1, HIVEP2, HK2, HLA-DPA1, HLA-DPB1, HLA-F, HMOX1, HPCAL1, HRH1, HS3ST1, ICAM1, ICOSLG, IDO1, IER3, IER5, IFFO2, IFITM2, IFNGR1, IGFBP5, IGIP, IGSF10, IKBKE, IL17C, IL18, IL1A, IL1B, IL1RN, IL23A, IL32, IL36G, IL4R, INF2, INPP5D, INTS6, IRAK1BP1, IRAK2, IRAK3, IRF1, IRF5, IRS1, IRS2, IRX5, ISL1, ITGB6, ITGB8, ITPRIP, ITPRIPL1, JADE1, JMJD6, JUN, JUNB, KAT6B, KBTBD7, KCNE3, KCTD11, KCTD12, KCTD7, KIAA0040, KIFC3, KLF4, KLF6, KLK10, KMO, KRT15, KRT17, KRT6B, KYNU, L3MBTL1, LACTB, LAMB3, LAMC2, LATS2, LBH, LBR, LCORL, LDLRAD4, LETM1, LFNG, LIF, LIMCH1, LIMD1, LIME1, LINS1, LITAF, LIX1L, LMO2, LMO3, LOC102723475, LOC102724428, LPAR6, LPCAT4, LPIN1, LPIN3, LRATD1, LRG1, LRIG1, LRRC1, LRRC27, LRRC61, LRRC69, LRRC8A, LTB4R, LYN, LYNX1, LYPD2, MAF, MAFB, MAFF, MAFK, MAGI1, MANSC1, MAP10, MAP2K3, MAP2K6, MAP3K1, MAP3K8, MAP3K9, MAT1A, MED24, MEIS2, MET, METTL25, MFHAS1, MICAL2, MIMS1, MISP, MKI67, MLYCD, MMP13, MMP7, MRPL36, MRS2, MT1X, MT2A, MTFR1L, MTHFD2, MXD1, MYB, MYC, N4BP2, NAB2, NAMPT, NAPEPLD, NARF, NAV1, NBPF1, NCAPD2, NCK1, NCOA7, NDUFAF6, NEK2, NEURL3, NFKB1, NFKB2, NFKBIA, NFKBIB, NFKBIE, NFKBIZ, NGFR, NINJ1, NIPAL2, NKX3-1, NOL3, NOMO3, NOP14, NOP16, NOP9, NPC1, NPHP3, NPIPA6, NPIPA9, NR2F1, NR4A1, NRARP, NRP1, NRP2, NSUN6, NT5DC2, NT5DC3, NTAN1, NTN1, NUAK2, NUDT14, NUDT4, NUPR1, NWD1, NXT1, NYNRIN, ODC1, OPHN1, ORAI3, OSBPL1A, OTX1, OVOL1, PADI3, PALLD, PAQR4, PAQR7, PARM1, PARP2, PATZ1, PCBD2, PCDH20, PCDHGC3, PCYOX1, PDE7A, PDE8A, PDE9A, PDLIM5, PDZK1IP1, PEA15, PEDS1, PELI1, PER1, PFKFB4, PGBD2, PGBD4, PGCKA1, PGLYRP4, PHLDA1, PHLDA2, PHLDB2, PI3, PIK3R1, PIK3R2, PIM1, PIM3, PISD, PKIA, PLAG1, PLAT, PLAU, PLAUR, PLEKHM1, PLEKHO1, PLGLB1, PLIN2, PLK2, PLK3, PMAIP1, PMEPA1, PNCK, POLG, POLN, POLQ, POP1, POU2AF3, POU5F1, PPP1R10, PPP1R15A, PPP1R15B, PPP1R3B, PPP4R4, PPTC7, PPWD1, PRAG1, PRDM1, PRDM16, PRH1, PRKACB, PRKAG2, PRKD3, PROSER2, PRR15L, PRRX2, PRSS22, PSG4, PSTPIP2, PTAFR, PTGES, PTGFR, PTGS2, PTN, PTP4A1, PTP4A3, PTPA, PVR, RAB11FIP3, RAB24, RAB32, RAB3D, RAB7B, RAB8B, RAB9A, RABEP2, RALGDS, RASSF1, RASSF3, RAVER2, RBM12B, RBM20, RBM43, RBM4B, RCAN1, RCOR2, RCOR3, REL, RELB, RELT, RFC3, RGCC, RGPD5, RGS10, RHBDF2, RHOB, RHOBTB2, RHOV, RIMKLA, RIPK2, RLIG1, RMI1, RND1, RND3, RNF144B, RNF145, RNF170, RNF19A, RNF39, RP1, RRAD, RRAGC, RREB1, RRN3, RRP1, RSRP1, RUFY2, RYR3, S100PBP, SAA1, SAA2, SAA4, SACK1D, SAMD4A, SAT1, SBDS, SBNO2, SCNN1G, SCYL3, SDC4, SDCBP2, SDF2L1, SDR16C5, SEC24A, SEMA3E, SEMA4D, SEMA6A, SENP7, SEPTIN11, SERPINA3, SERPINB2, SERPINB7, SERPINB9, SERPINE1, SERPINF2, SERPINI2, SERTAD1, SERTAD2, SESN3, SGK1, SGPP2, SH2B3, SH2D3A, SHB, SHISA2, SIK2, SIKE1, SIRPA, SIRT5, SIX2, SKP2, SLC11A2, SLC12A2, SLC20A1, SLC25A25, SLC25A36, SLC25A44, SLC26A4, SLC28A3, SLC2A1, SLC30A1, SLC34A2, SLC35D1, SLC35E2B, SLC39A14, SLC3A2, SLC43A3, SLC46A3, SLC4A8, SLC5A8, SLC60A1, SLC60A2, SLC6A14, SLC6A20, SLC6A8, SLC7A11, SLC7A5, SLC7A7, SLC9C2, SLCO3A1, SLCO4A1, SLF2, SLFN5, SLITRK6, SLMAP, SLURP2, SLX4IP, SMAD3, SMIM10L1, SMPD3, SNAPC1, SNPH, SOCS3, SOWAHB, SOX21, SPATS1, SPIRE2, SPNS2, SPRR2A, SPRR2D, SQSTM1, SRF, SRGAP3, SRPK1, ST3GAL1, ST8SIA4, STARD9, STAT5A, STK10, STK17A, STK38L, STK40, STX11, STX1A, SWAP70, SYCP2, SYNGR2, SYNJ2, SYTL3, SYTL5, TADA2A, TAGLN, TANC2, TAP1, TATDN3, TBC1D2, TBC1D22A, TBC1D5, TBX1, TCEA3, TCF4, TEF, TENM4, TENT5C, TF, TFPI2, TFRC, TGFB2, TGM1, THBS1, THEM4, TICAM1, TLR2, TLR4, TLR6, TM2D3, TMEM101, TMEM144, TMEM154, TMEM165, TMEM171, TMEM184B, TMEM265, TMEM37, TMEM51, TMEM97, TNFAIP2, TNFAIP3, TNFRSF10A, TNFRSF10B, TNFRSF12A, TNFRSF25, TNFRSF6B, TNFSF14, TNFSF15, TNIP1, TNIP3, TNK2, TNRC6C, TNS1, TNS2, TNS4, TOP1, TP53INP1, TPM4, TRAK2, TRDMT1, TRERF1, TRIB1, TRIB2, TRIM16, TRIM25, TRIM31, TRIM52, TRIM55, TRIM59, TRUB1, TSPAN14, TTC21A, TTC21B, TTC5, TTC7A, TUB, TUBA1C, TUBB2A, TXNIP, UAP1, UBD, UCP3, UGCG, UMAD1, UPP1, USP31, USP46, USP51, UTP20, UXS1, VAV1, VAV3, VCAN, VCL, VEGFA, VKORC1, VLDLR, VMP1, VNN1, VNN2, VPS13D, VPS54, VWA2, WNT4, WNT7B, WNT9A, XNDC1N, XPO5, XRCC4, XRRA1, YJU2B, YPEL2, ZC2HC1A, ZC3H12A, ZC3H12C, ZC3HAV1, ZCCHC24, ZDHHC4, ZDHHC7, ZEB1, ZFP30, ZFP36, ZFP36L1, ZFP36L2, ZFP90, ZG16B, ZKSCAN1, ZMYM5, ZNF100, ZNF141, ZNF180, ZNF214, ZNF253, ZNF26, ZNF267, ZNF287, ZNF362, ZNF428, ZNF444, ZNF468, ZNF490, ZNF500, ZNF518A, ZNF598, ZNF608, ZNF618, ZNF70, ZNF701, ZNF704, ZNF713, ZNF740, ZNF75A, ZNF772, ZNF780B, ZNF813, ZNFX1, ZNG1C, ZNG1E, ZP3, ZSCAN32

Column: 12929_2025_1159_MOESM5_ESM.xlsx-DEGs-Unnamed_2
Genes (928): A4GALT, ABCA6, ABCD4, ABCF1, ACACB, ACKR4, ADAM8, ADAMTSL3, ADH6, ADHFE1, ADM, ADRB2, AEN, AGAP4, AGGF1, AHDC1, AHR, AK6, AKIP1, AKNA, AKR1C1, ALDH1A3, ALDOC, ALG10B, AMOTL2, AMY2B, ANGPTL4, ANKAR, ANKRD35, ANKRD36C, ANKRD50, AP1S2, AP4M1, APIP, APOBEC3A, APOL2, AREG, ARG2, ARHGAP23, ARHGAP24, ARHGAP30, ARHGEF19, ARHGEF6, ARL2, ARL6IP6, ARRDC3, ARRDC4, ARX, ASPM, ASRGL1, ATF3, ATF4, ATF5, ATL1, ATM, ATOH8, ATOSA, ATP10B, ATP1B1, ATP7B, ATPAF1, ATXN3, AURKA, AVPI1, AXIN2, BACH2, BAZ1A, BBC3, BCAR1, BCL10, BCL11B, BCL2, BCL2A1, BCL3, BCL9L, BHLHE40, BID, BIK, BIRC3, BMP2, BMP7, BNIP3, BNIP3L, BPIFA1, BPIFB1, BRIX1, BTBD2, BTG3, BTN3A3, C14orf132, C18orf32, C22orf23, C2CD4A, C2orf15, C8orf34, CA9, CAB39L, CACNB3, CALD1, CAMK1D, CAMSAP2, CARF, CASP10, CBFA2T2, CCDC134, CCDC180, CCDC30, CCDC68, CCDC86, CCL20, CCN1, CCNF, CD40, CD47, CD55, CD82, CD83, CDC25B, CDC42EP1, CDC42EP2, CDIN1, CDK19, CDKN1C, CDKN2C, CEBPB, CEBPD, CEMIP, CEMIP2, CEP57L1, CEP68, CFAP298-TCP10L, CFAP92, CFB, CFL2, CH25H, CHAC1, CHCHD4, CHD2, CHI3L1, CHL1, CHST11, CHST15, CHST4, CITED2, CKAP2, CLCC1, CLDN1, CLIC4, CMTR2, CNTNAP3, COQ8B, CORO1C, COX6B2, COXFA4L2, COXFA4L3, CPAMD8, CPEB3, CREB3L1, CREB3L2, CREB3L4, CSF3, CSGALNACT2, CSNK1E, CSRNP1, CSRNP3, CTPS1, CX3CL1, CXCL1, CXCL14, CXCL16, CXCL2, CXCL3, CXCL5, CXCL6, CXCL8, CXXC4, CYB561D1, CYFIP2, CYLD, CYP1B1, CYP24A1, CYP26A1, CYP3A5, CYRIB, D2HGDH, DAPK2, DAPK3, DAPP1, DDB2, DDIT3, DDX21, DEFB1, DEFB4A, DEGS1, DENND3, DEPP1, DET1, DGCR8, DHX57, DIPK2A, DKC1, DLC1, DMTN, DNAH12, DNAJB11, DNAJB9, DNAJC4, DNHD1, DOC2B, DOCK4, DPYSL3, DRAM1, DSTYK, DTWD1, DTX2, DUOX2, DUOXA2, DUSP1, DUSP10, DUSP16, DUSP2, DUSP23, DUSP3, DUSP4, DUSP5, DUSP6, DUSP8, E2F4, EBLN2, ECE1, EDN1, EDN2, EFCAB6, EFCAB7, EFNA1, EFNA5, EFNB3, EGFL8, EHD1, EHD4, ELF3, EMC8, ENC1, ENO2, EPC2, EPHA2, EPHB3, EPN3, EREG, ERN1, ERO1A, ERRFI1, ERV3-1, ETS1, ETS2, ETV3, EVA1C, EXD2, EXTL2, EYA1, EYA4, F3, FADS2, FAM110C, FAM117A, FAM217B, FAM227A, FAM43A, FAM76B, FAM81A, FBXO32, FBXO46, FBXW10B, FERMT2, FGD6, FGFBP1, FGFR2, FIGN, FNDC3B, FNIP2, FOS, FOSL1, FOSL2, FOXA2, FOXE1, FPGT, FRMD6, FST, FXR2, FZD8, G0S2, GABARAPL1, GADD45A, GADD45B, GALE, GBP1, GBP2, GBP4, GBP5, GBP6, GCH1, GCNT3, GCNT4, GDA, GDF15, GJB2, GLCCI1, GLIPR1, GLRX, GMNN, GNA15, GNL2, GPAM, GPATCH1, GPD1L, GPR157, GPR180, GPRC5A, GRAMD2B, GSTA1, GSTA2, GTF2H2C, GTPBP4, H2BC21, H4C3, HAS3, HBEGF, HCAR2, HCAR3, HCK, HDAC7, HEY1, HIF1A, HILPDA, HIVEP1, HIVEP2, HK2, HLA-DPA1, HLA-DPB1, HLA-F, HMOX1, HPCAL1, HRH1, HS3ST1, ICAM1, ICOSLG, IDO1, IER3, IER5, IFFO2, IFITM2, IFNGR1, IGFBP5, IGIP, IGSF10, IKBKE, IL17C, IL18, IL1A, IL1B, IL1RN, IL23A, IL32, IL36G, IL4R, INF2, INPP5D, INTS6, IRAK1BP1, IRAK2, IRAK3, IRF1, IRF5, IRS1, IRS2, IRX5, ISL1, ITGB6, ITGB8, ITPRIP, ITPRIPL1, JADE1, JMJD6, JUN, JUNB, KAT6B, KBTBD7, KCNE3, KCTD11, KCTD12, KCTD7, KIAA0040, KIFC3, KLF4, KLF6, KLK10, KMO, KRT15, KRT17, KRT6B, KYNU, L3MBTL1, LACTB, LAMB3, LAMC2, LATS2, LBH, LBR, LCORL, LDLRAD4, LETM1, LFNG, LIF, LIMCH1, LIMD1, LIME1, LINS1, LITAF, LIX1L, LMO2, LMO3, LPAR6, LPCAT4, LPIN1, LPIN3, LRATD1, LRG1, LRIG1, LRRC1, LRRC27, LRRC61, LRRC69, LRRC8A, LTB4R, LYN, LYNX1, LYPD2, MAF, MAFB, MAFF, MAFK, MAGI1, MANSC1, MAP10, MAP2K3, MAP2K6, MAP3K1, MAP3K8, MAP3K9, MAT1A, MED24, MEIS2, MET, METTL25, MFHAS1, MICAL2, MIMS1, MISP, MKI67, MLYCD, MMP13, MMP7, MRPL36, MRS2, MSL3B, MT1X, MT2A, MTFR1L, MTHFD2, MXD1, MYB, MYC, N4BP2, NAB2, NAMPT, NAPEPLD, NARF, NAV1, NBPF1, NCAPD2, NCK1, NCOA7, NDUFAF6, NEK2, NEURL3, NFKB1, NFKB2, NFKBIA, NFKBIB, NFKBIE, NFKBIZ, NGFR, NINJ1, NIPAL2, NKX3-1, NOL3, NOMO3, NOP14, NOP16, NOP9, NPC1, NPHP3, NPIPA9, NR2F1, NR4A1, NRARP, NRP1, NRP2, NSUN6, NT5DC2, NT5DC3, NTAN1, NTN1, NUAK2, NUDT14, NUDT4, NUPR1, NWD1, NXT1, NYNRIN, ODC1, OPHN1, ORAI3, OSBPL1A, OTX1, OVOL1, PADI3, PALLD, PAQR4, PAQR7, PARM1, PARP2, PATZ1, PCBD2, PCDH20, PCDHGC3, PCYOX1, PDE7A, PDE8A, PDE9A, PDLIM5, PDZK1IP1, PEA15, PEDS1, PELI1, PER1, PFKFB4, PGBD2, PGBD4, PGCKA1, PGLYRP4, PHLDA1, PHLDA2, PHLDB2, PI3, PIK3R1, PIK3R2, PIM1, PIM3, PISD, PKIA, PLAG1, PLAT, PLAU, PLAUR, PLEKHM1, PLEKHO1, PLGLB1, PLIN2, PLK2, PLK3, PMAIP1, PMEPA1, PNCK, POLG, POLN, POLQ, POP1, POU2AF3, POU5F1, PPP1R10, PPP1R15A, PPP1R15B, PPP1R3B, PPP4R4, PPTC7, PPWD1, PRAG1, PRDM1, PRDM16, PRH1, PRKACB, PRKAG2, PRKD3, PROSER2, PRR15L, PRRX2, PRSS22, PSG4, PSTPIP2, PTAFR, PTGES, PTGFR, PTGS2, PTN, PTP4A1, PTP4A3, PTPA, PVR, RAB11FIP3, RAB24, RAB32, RAB3D, RAB7B, RAB8B, RAB9A, RABEP2, RALGDS, RASSF1, RASSF3, RAVER2, RBM12B, RBM20, RBM43, RBM4B, RCAN1, RCOR2, RCOR3, REL, RELB, RELT, RFC3, RGCC, RGPD5, RGS10, RHBDF2, RHOB, RHOBTB2, RHOV, RIMKLA, RIPK2, RLIG1, RMI1, RND1, RND3, RNF144B, RNF145, RNF170, RNF19A, RNF39, RP1, RRAD, RRAGC, RREB1, RRN3, RRP1, RSRP1, RUFY2, RYR3, S100PBP, SAA1, SAA2, SAA4, SACK1D, SAMD4A, SAT1, SBDS, SBNO2, SCNN1G, SCYL3, SDC4, SDCBP2, SDF2L1, SDR16C5, SEC24A, SEMA3E, SEMA4D, SEMA6A, SENP7, SEPTIN11, SERPINA3, SERPINB2, SERPINB7, SERPINB9, SERPINE1, SERPINF2, SERPINI2, SERTAD1, SERTAD2, SESN3, SGK1, SGPP2, SH2B3, SH2D3A, SHB, SHISA2, SIK2, SIKE1, SIRPA, SIRT5, SIX2, SKP2, SLC11A2, SLC12A2, SLC20A1, SLC25A25, SLC25A36, SLC25A44, SLC26A4, SLC28A3, SLC2A1, SLC30A1, SLC34A2, SLC35D1, SLC35E2B, SLC39A14, SLC3A2, SLC43A3, SLC46A3, SLC4A8, SLC5A8, SLC60A1, SLC60A2, SLC6A14, SLC6A20, SLC6A8, SLC7A11, SLC7A5, SLC7A7, SLC9C2, SLCO3A1, SLCO4A1, SLF2, SLFN5, SLITRK6, SLMAP, SLURP2, SLX4IP, SMAD3, SMIM10L1, SMPD3, SNAPC1, SNPH, SOCS3, SOWAHB, SOX21, SPATS1, SPIRE2, SPNS2, SPRR2A, SPRR2D, SQSTM1, SRF, SRGAP3, SRPK1, ST3GAL1, ST8SIA4, STARD9, STAT5A, STK10, STK17A, STK38L, STK40, STX11, STX1A, SWAP70, SYCP2, SYNGR2, SYNJ2, SYTL3, SYTL5, TADA2A, TAGLN, TANC2, TAP1, TATDN3, TBC1D2, TBC1D22A, TBC1D5, TBX1, TCEA3, TCF4, TEF, TENM4, TENT5C, TF, TFPI2, TFRC, TGFB2, TGM1, THBS1, THEM4, TICAM1, TLR2, TLR4, TLR6, TM2D3, TMEM101, TMEM144, TMEM154, TMEM165, TMEM171, TMEM184B, TMEM265, TMEM37, TMEM51, TMEM97, TNFAIP2, TNFAIP3, TNFRSF10A, TNFRSF10B, TNFRSF12A, TNFRSF25, TNFRSF6B, TNFSF14, TNFSF15, TNIP1, TNIP3, TNK2, TNRC6C, TNS1, TNS2, TNS4, TOP1, TP53INP1, TPM4, TRAK2, TRDMT1, TRERF1, TRIB1, TRIB2, TRIM16, TRIM25, TRIM31, TRIM52, TRIM55, TRIM59, TRUB1, TSPAN14, TTC21A, TTC21B, TTC5, TTC7A, TUB, TUBA1C, TUBB2A, TXNIP, UAP1, UBD, UCP3, UGCG, UMAD1, UPP1, USP31, USP46, USP51, UTP20, UXS1, VAV1, VAV3, VCAN, VCL, VEGFA, VKORC1, VLDLR, VMP1, VNN1, VNN2, VPS13D, VPS54, VWA2, WNT4, WNT7B, WNT9A, XNDC1N, XPO5, XRCC4, XRRA1, YJU2B, YPEL2, ZC2HC1A, ZC3H12A, ZC3H12C, ZC3HAV1, ZCCHC24, ZDHHC4, ZDHHC7, ZEB1, ZFP30, ZFP36, ZFP36L1, ZFP36L2, ZFP90, ZG16B, ZKSCAN1, ZMYM5, ZNF100, ZNF141, ZNF180, ZNF214, ZNF253, ZNF26, ZNF267, ZNF287, ZNF362, ZNF428, ZNF444, ZNF468, ZNF490, ZNF500, ZNF518A, ZNF598, ZNF608, ZNF618, ZNF70, ZNF701, ZNF704, ZNF713, ZNF740, ZNF75A, ZNF772, ZNF780B, ZNF813, ZNFX1, ZNG1C, ZNG1E, ZP3, ZSCAN32
